Gene lists read by software from the paper's tables and supplementary files (Rummagene). Names were converted to human gene symbols, whatever the organism studied; row order is not kept.

Genes (27): ABL1 ACVR1 AKT1 AKT2 AKT3 AXL BLK BMPR1B BMX BRAF BRSK1 BRSK2 BTK CAMK1D CAMK2A CAMK2B CAMK2D CAMK2G CAMK4 CDK1 CDK5 CDK7 CHEK1 CHEK2 NUAK1 PTK6 TGFBR1
Column: nihms-773747.nxml--Unnamed_0
Caption: selectivity; no other kinases were inhibited by more than 20% at 1 μM EAI045 (**Extended Data Table 1**)  The selectivity of EAI045 on a panel of kinasesKinaseROCK1ROCK2RONROSRSK1RSK2RSK3RSK4SGK1SGK2SGK3SIKSLKSNF1LK2SPHK1SPHK2SRCSRMSSRPK1SRPK2STK16SYKTAK1-TAB1TAOK2TAOK3TBK1TECTIE2TNIKTNK1TNK2TRKATRKBTRKCTSSK1TSSK2TTKTXKTYK2TYRO3YESZAP70

Genes (24): CLK1 CLK2 CLK3 CLK4 CSK DAPK1 DAPK3 DCLK2 DDR2 DYRK1A DYRK1B DYRK3 DYRK4 EGFR FER FES FGFR1 FGFR2 FGFR3 FGFR4 FGR FLT1 FLT4 RAF1
Column: nihms-773747.nxml--Unnamed_2

Genes (34): CSF1R FYN GRK3 GRK5 GRK6 GRK7 HASPIN HCK HIPK1 HIPK2 HIPK3 HIPK4 IGF1R INSR INSRR IRAK1 IRAK4 ITK JAK1 JAK2 JAK3 KDR KIT LATS2 LCK LIMK1 LTK MAP4K2 MAP4K4 MAPK10 MAPK8 MAPK9 MTOR STK10
Column: nihms-773747.nxml--Unnamed_4

Genes (34): MAP2K1 MAP2K2 MAP4K5 MAPK1 MAPK3 MAPKAPK2 MAPKAPK3 MARK1 MARK3 MARK4 MELK MERTK MET MKNK1 MKNK2 MST1 MUSK NEK1 NEK2 NEK3 NEK6 NEK7 NEK9 PAK1 PAK2 PAK3 RPS6KA4 RPS6KA5 RPS6KB2 SRPK3 STK24 STK26 STK3 STK38L
Column: nihms-773747.nxml--Unnamed_6

Genes (26): FRK MAPKAPK5 PAK4 PAK5 PAK6 PASK PDK1 PIM1 PIM2 PIM3 PKN1 PKN2 PLK1 PLK3 PLK4 PRKACB PRKCZ PRKD1 PRKD2 PRKD3 PRKG1 PRKG2 PRKX PTK2B RET RIPK2
Column: nihms-773747.nxml--Unnamed_8

Genes (39): MST1R NTRK1 NTRK2 NTRK3 ROCK1 ROCK2 ROS1 RPS6KA1 RPS6KA2 RPS6KA3 RPS6KA6 SGK1 SGK2 SGK3 SIK2 SLK SPHK1 SPHK2 SRC SRMS SRPK1 SRPK2 STK16 SYK TAOK2 TAOK3 TBK1 TEC TEK TNIK TNK1 TNK2 TSSK1B TSSK2 TTK TXK TYK2 TYRO3 ZAP70
Column: nihms-773747.nxml--Unnamed_10

Paper: PMC4929832
